Source: Rummagene, which extracts columns of genes from supplementary tables. Genes are given as human symbols even where the study used another organism, and not in the table's order.

Genes (5): SOD1, DDC, CAT, MANF, SPATA6
Column: 10646_2025_Article_2942.nxml-Table_3-Elements

Paper: PMC12553595
